Paper: PMC6234982
Gene lists read by software from the paper's tables and supplementary files (Rummagene). Names were converted to human gene symbols, whatever the organism studied; row order is not kept.

Column: v1.xml-Table_4-Ligand
Genes (11): CYRIB, RPL10, RPL14, RPL21, RPL22, RPL23, RPL24, RPL26, RPL27, RPL28, RPL29
